Paper: PMC12619209
Gene lists read by software from the paper's tables and supplementary files (Rummagene). Names were converted to human gene symbols, whatever the organism studied; row order is not kept.

Column: 12931_2025_Article_3397.nxml-Table_2-Epitope
Genes (13): IL2RG NCAM1 CD19 FOXP3 TNFRSF9 CD4 ENTPD1 LAMP1 ITGAE IL2RB CD8A PTPRC CD69
